Source: Rummagene, which extracts columns of genes from supplementary tables. Genes are given as human symbols even where the study used another organism, and not in the table's order.

Genes (6): CERS6 SPTLC2 CERS5 CERS4 DEGS1 CERS2
Column: 42003_2024_6339_MOESM2_ESM.pdf-1-SPTLC1

Genes (46): ACSL1 ACSL4 ACO1 FADS2 ACSL3 ACSL5 SUCLG1 FASN ELOVL7 GPT2 SCD GLS GCAT IDH1 SUCLG2 ASNS SDHD GOT2 SDHC ELOVL5 CS FAHD1 ACSL6 FLNB SDHB GLUD1 GLS2 IDH3A DLAT ELOVL1 IDH2 PRODH OGDH ACO2 FADS1 SDHA IDH3G PDHA2 GLUL SCD5 ELOVL6 PDHB MDH1 MDH2 PDHA1 ACLY
Column: 42003_2024_6339_MOESM5_ESM.xlsx-Figure1-Unnamed_0

Genes (267): MCAT PIK3R1 PLD4 DTD1 GBA2 LIPA ACAA2 ACOT2 CERT1 MBOAT7 CDS2 ST6GALNAC4 DGKA HSD17B12 PIP4P2 GPD2 HACD3 ACOT11 GALNT1 PIGW GPD1L DGKB CERK ACSL6 GALNT6 MCCC1 DGKQ MMUT CERS2 PLCG1 FAHD1 PIP5K1A ACAT1 PI4KA RENBP FAR1 LIPG LIPE GCDH B3GAT3 APEH FADS1 PGS1 HMGCL ACACB PIP5K1C FABP5 GALNT2 PI4K2A NDUFAB1 FADS2 PIK3CA MGLL SMPD1 LCAT COLGALT1 PIP4K2A S1PR2 ABHD12 SACM1L SMPD2 LMF1 PLCL2 PIK3C3 DECR2 B4GALT5 ACYP2 GALNT3 CERS4 ACADVL AGPAT2 ACOT7 PTDSS2 ACADM ALDH6A1 ACBD6 MLYCD CPTP PTDSS1 SUCLG2 LPCAT4 DDHD1 PLBD2 B4GALT1 ACY1 ELOVL6 INPP5F B3GALT6 SGPL1 ECHDC1 LMF2 ELOVL7 PAG1 GPAM HSD17B10 ACADSB AGPAT5 THEM4 CMAS ELOVL1 GNPAT SUCLA2 SOAT2 LYPLAL1 PGGHG ECI1 SCD5 PCTP NAAA DEGS1 ASAH1 DBI PIP4P1 ACBD5 DECR1 SOAT1 GK ELOVL5 ACAD8 ACYP1 GGTA1 HACD2 PLCB2 ECHS1 PNPLA7 LPCAT1 PIGH SMPDL3A PIK3R2 SMPDL3B ACOT13 ABHD5 AGPAT4 PLCG2 CSGALNACT2 ACADL OXSM GBA1 PIGL DTD2 PLA2G6 MCEE PHYH LYPLA2 DBT HACL1 PISD TAMM41 GALNT12 PIP4K2B GALNT7 ABHD10 AGK PI4KB PITPNB INPP5D PNPLA2 SLC27A4 ACSL1 B4GALT7 GDPD1 PREX1 PLCL1 S1PR4 ACAD10 LPIN1 ACOX3 ACOT9 ECI2 ABHD16A AMACR ABHD2 SPHK2 MCCC2 LPCAT3 PIGQ PLCB3 GALNT10 PCCB PLBD1 DCAKD PIKFYVE PITPNA B4GALNT1 GPAT3 PLAA ACSF2 ACADS MECR HADH PI4K2B PIK3C2A PCCA OXCT1 NANP LCLAT1 PLAAT3 PNPLA8 DAGLB GALNT4 TECR HMGCS1 SUCLG1 LYPLA1 DGKZ ABHD6 ACSL3 B3GALNT2 PITPNM2 AACS SCD ECH1 AUH ACSL5 PIK3CD CERS6 SMPD4 PIK3CG GPAT4 IVD DGKE LPGAT1 ACAD11 PLD3 AGPAT1 KDSR PEBP1 PIGU PITPNC1 PTPMT1 PICALM MBOAT1 B3GALT4 PLA2G15 PTEN PIP4K2C PGP DGAT1 HIBCH DDHD2 CDIPT AIMP1 PLCD1 INPPL1 FASN ACOT8 SGPP1 AIMP2 ACSF3 SLC25A20 CLYBL C1GALT1 CERS5 PECR GPAA1 ACAT2 UGCG PITPNM1 ACSL4 PGAP1 ACACA ACOX1 HAGH PIK3CB SIRT5 PIGX AGPAT3
Column: 42003_2024_6339_MOESM5_ESM.xlsx-Figure3-Unnamed_0

Genes (14): SLC7A6 SLC1A5 SLC38A1 SLC1A4 SLC38A10 SLC38A2 SLC6A6 SLC36A1 SLC7A5 SLC6A9 SLC3A2 SLC7A3 SLC7A1 SLC43A2
Column: 42003_2024_6339_MOESM5_ESM.xlsx-Figrue_S1-Unnamed_0

Genes (8): KDSR CERS6 CERS4 CERS2 SPTLC1 SPTLC2 DEGS1 CERS5
Column: 42003_2024_6339_MOESM5_ESM.xlsx-Figurre_S2-Unnamed_1

Paper: PMC11116545
